Paper: PMC12721125 (part 162 of 164)
Source: Rummagene, which extracts columns of genes from supplementary tables. Genes are given as human symbols even where the study used another organism, and not in the table's order.

Column: peerj-13-20467-s007.xlsx-c2_cp_kegg_v2023_1_Hs_symbols-Unnamed_37
Genes (118): CAMK2A, STX8, PRL, SSBP1, NSD3, CDS1, SEMA6A, PIK3R5, ITGB3, MCM3, MAPK3, CTSL, NGFR, MAPK1, PSTK, IKBKG, RELA, PIK3C2B, CD55, ARRB1, ITGB2, OR5J2, DAPK3, CHP2, LAMB4, COX5B, IFNA14, MT-ATP6, NDUFA3, MAGI1, LCLAT1, GRB2, PIPOX, CXCL11, MAN1A1, ATP5MC3, ACAA1, PRKACG, RPS19, IL1A, NFKB1, SOCS1, PLA2G2F, WNT5A, GSTM2, GSK3B, EGF, ALDH1B1, ABCC8, GALK2, CTNNB1, CBR3, CR1, ATP6V1C2, PPP1R1A, P2RX7, TUBA8, SF3A3, PAK1, HLA-DQA2, PRKCZ, GTF2H1, POLA1, GNAI2, CAMK2D, DRD1, C4A, CTSE, SEM1, STK11, CCL19, TCF7L2, SMPD3, RPS6KB1, PKLR, FASLG, ATP1B4, AKR1A1, JAK1, CHRD, CCL17, NAA80, DCTN1, WNT3, DGUOK, MAPK14, EGFR, UMPS, UGT1A7, TGFB2, GPX1, TAS2R14, UGT1A5, UGT2A3, EARS2, HAAO, MAD2L1, PIAS1, CDKN2A, ITGB4, AKT3, HLA-DRB4, IL10, DRD4, NFKBIA, CSK, POLR1C, HLA-DRB1, HLA-DRB3, LAMA4, COX7A2L, TNNI3, MAP2K6, FHIT, CPT2, DKK2, DVL1, LSM8

Column: peerj-13-20467-s007.xlsx-c2_cp_kegg_v2023_1_Hs_symbols-Unnamed_38
Genes (117): IKBKG, CSNK2A1, SMURF1, MCM6, GNAI1, NDUFA1, EIF4E2, NFKBIE, HRAS, LAMA5, AP2B1, ARRB1, GUCY1B1, SI, DYNC1I1, NFKB1, HSD17B8, KCNJ11, HLA-DRA, POLR3C, FAR1, QARS1, CNOT9, PIK3R5, CDK7, PRKAG3, INSR, RPS6KB2, ITGB5, FLNC, SH2B3, TGFB2, IFNA6, SLC9A1, CACNA1F, GFUS, PIK3C2G, HLA-F, ITPKB, IL18, PRKX, CAMK2G, DRD5, HSPD1, GNRHR, CYP2U1, UCK2, BUB1, LCP2, MAPK1, CHP2, ACTB, MYL10, RRM2, DAPK2, OXCT2, MAPK12, LAPTM4A, ARAF, GPX2, ITGB4, GPAT3, UGT1A6, UGT2B17, FBP2, HLA-DQB1, KRAS, PPP1CC, ATP5MC3, KDSR, DDX46, RELA, TAB2, CREB5, WNT6, DUSP1, PRKACA, RAC1, STK4, SGCG, EHMT1, AGPAT3, IFNA16, CCL21, WNT5A, MAN2A1, TUBA4A, ENTPD8, TPO, NFKBIB, RPS18, C6, PNMT, RPS6KA1, GZMB, NFATC3, H4C15, AKT1, AKR1B1, CPT1B, GNAS, FGF19, STX1B, UGT1A4, SOCS1, OR52A1, CTNND1, ATP6V1C2, NRAS, CDH2, GATM, UGT2A3, WNT11, ABCC10, PSMC1, CRK, KYNU

Column: peerj-13-20467-s007.xlsx-c2_cp_kegg_v2023_1_Hs_symbols-Unnamed_39
Genes (114): RPS4X, DCT, PLA2G2F, EGFR, NFAT5, DLL1, DDX3X, RELA, CAPN1, PPP1CA, GNAI2, ABCB10, TGFB1, KLRK1, UGT1A1, DRD2, NME3, LSM4, PIK3CG, LDHAL6A, DAO, PIP4K2A, PRKAB2, SETDB1, CAMK2B, RBM25, MAPK1, UGT2A1, DAPK1, ITGB6, DUSP2, ALDH2, IKBKG, PLA2G1B, MAPK14, AP2A1, ATP5MC2, TNNC1, ANGPTL4, LIG1, GM2A, POLE2, CD8A, APC, PRKACB, TJP1, CTNNB1, STX17, EARS2, AKR1C2, JAM2, KIR2DL5A, CSK, CCL23, MGLL, CRKL, MMUT, CYP2A13, MCM5, CCND1, HLA-DRB5, PFKM, ITGB3, NFKBIB, HRAS, MYL5, RELN, GNAS, AKT3, DCTN4, PGM1, CAPN2, CHP2, TNFRSF13B, HLA-DPA1, CALML3, TK1, MAPK3, PRKACA, IFNE, STUB1, CCL20, CREB5, FLNA, CALML5, AADAT, UGT8, AKT1, HLA-E, RUNX1, LAMB1, PRF1, NECTIN3, ALDH1A1, NCK2, ACOX1, VEGFA, CDKN1A, ST6GAL1, TRHR, TLR7, PSMB7, GPX3, ITPK1, C5AR1, IFI30, FBXW11, NFKBIA, AGPAT4, OR4M2, EPOR, KRAS, ARAF, DRD1

Column: peerj-13-20467-s007.xlsx-c2_cp_kegg_v2023_1_Hs_symbols-Unnamed_40
Genes (114): PIP4K2C, IFNG, LTA4H, CD8B, PXN, NFKB1, TGFB1, GNAQ, PIK3C2A, WNT10B, TCF7, ASAH2, FCGR3A, TCIRG1, VAV2, AXIN1, WNT6, DRD5, CMAS, IRS4, AKT2, IL2, CACNA1C, CSF2RB, IDH2, CYP3A7, EEA1, ECI2, CDKN2A, CCND1, MAPK1, CUL4A, IKBKE, PIK3R5, PGS1, NMUR2, STK36, CTLA4, B4GALT3, LFNG, IFNA7, CCL22, IL11, THBS1, AQP2, PKM, TPH2, POLR3G, TK2, GAB2, ABCB9, ATP5MC1, PFKL, ITGB5, UBE2G2, GUCY1B1, ABCD1, CDIPT, TLR8, LAMP1, OTC, GNRH2, MT-ATP8, MYL2, TUBA1C, CAMK4, POLD1, PLCG1, C5, AKR1C1, CALML5, OR51S1, YWHAB, CACNA2D2, SGCA, MAPK3, LPL, ITGB7, GPAT4, LCMT1, PRKAA2, IRS1, SRGAP3, GBE1, PRPF40A, EPRS1, RAC1, H2AB3, FAS, PSMC2, CSNK2A2, NRAS, MAPK12, PPP1CB, IL3RA, IL6, ZBP1, MCCC2, BBC3, PRKACG, MAPK7, EP300, RETSAT, UGT1A4, CNOT1, CAMK2D, AADAT, FLNB, TGFB2, PLA2G2D, PTEN, SLC27A2, MAPK8, RELA

Column: peerj-13-20467-s007.xlsx-c2_cp_kegg_v2023_1_Hs_symbols-Unnamed_41
Genes (112): L1CAM, PRKAB1, VAV2, HLA-DRB4, TPO, CXCL10, PGM3, BCAT1, FGF20, APAF1, GADD45A, CD40LG, PRKACB, FARS2, FASLG, MYH9, TNNI3, NFKBIA, ITPR1, GRB2, GUCY1A1, CSF2, MARCKSL1, YWHAB, PSMB6, MAPK3, BTRC, ALDH9A1, CD247, OR4N2, POLR3D, AXIN2, RAPGEF3, PTGES, LDHC, MYL2, POLD2, IL3, NFKB1, DECR2, GPX4, DYNC2LI1, PLCG2, HLA-DPB1, ATP6V0E2, PLA2G12A, ACTB, CTSO, EPAS1, CUL4B, CCNA2, CAPN1, TRHR, SSTR2, PIK3R3, RPS4Y1, WNT5B, ALG5, TGFB1, EP300, CXCL12, IFNA8, ITGAV, THOC3, MYC, CSF2RA, RDH12, RAC1, PRODH2, CCL19, PDE3B, VEGFC, IKBKG, HLA-DRB1, GRK1, JAG1, ABCA13, PKLR, SETD2, ATP5PB, CACNA1S, STK36, LPL, CBLB, TRAF2, EGF, ECI1, SGCB, GNAS, PRKACA, PTEN, PIK3R1, UGT1A9, TAF4B, LYPLA1, ACOT12, VAPA, CNOT10, POLR3F, UPP1, UGT1A3, ITGB6, AKT2, GNRH1, CAMK2G, ACMSD, CDKN2B, UGT1A1, CYP1A1, BDKRB1, UGT2B15, CPT1A

Column: peerj-13-20467-s007.xlsx-c2_cp_kegg_v2023_1_Hs_symbols-Unnamed_42
Genes (114): IL23R, ARPC5L, PRKACG, LAMC2, ITGB4, G6PC2, PIK3R2, HLA-DQA1, PRKACA, GUCA1B, MAPK1, PIK3R3, AUH, ITGB7, EGFR, MARS1, BCL2, SSTR3, GPX5, RPS5, OAT, SETDB2, PLD1, APAF1, ACSL3, CYP1B1, AKT3, HLA-DRB3, CDKN2A, ATP6V1H, AREG, ITGB1, IFNA10, PRKACB, MAPK8, MCM7, GLI1, CASP8, TNFRSF10B, INSR, CYP3A7, CACNA1F, CALML3, INSRR, NFKBIB, FOXO3, AGTR1, RELA, DKK4, ITPR2, MYL5, ARHGDIA, MAML3, IDH1, SCP2, RIPK3, FZD10, TCF7L1, LRAT, ERCC8, CCL16, HLA-DRB4, PIP4K2C, HRAS, PRKG1, UGT2A1, PLA2G1B, SOS1, GSTM5, PRUNE1, ATP5F1E, TAS2R38, MYL10, ROCK2, KRAS, CCR10, B4GALT2, HLA-DRA, RPS6KA1, PPP2CB, MYC, ARAF, CARD9, GAPDH, PRKAA1, FABP1, UGT1A3, PRKAA2, CDH1, PCK2, POLE, EDNRB, CSF1R, GNPDA1, EXOSC7, CFL2, HLA-DPA1, ABCA9, ALDH3A2, SNU13, PSMB8, NCK2, GZMB, ATP5PD, GGA2, BDNF, C4BPB, TH, MYLK, UBE2G1, TGFB2, PTK2B, GPX1, CLDN18

Column: peerj-13-20467-s007.xlsx-c2_cp_kegg_v2023_1_Hs_symbols-Unnamed_43
Genes (108): PDGFA, RAB5A, HDAC1, MADCAM1, DHH, LSM3, COX4I1, FAH, GMPPA, MAPK8, CCNH, ENDOD1, ARPC5L, TICAM1, STAT5B, MINPP1, CAD, TUBB1, MGAT5B, CDK4, CSNK2B, BUB1, ARHGAP5, TCF7, UBE2I, VCL, SMURF1, UGT1A10, DGKQ, NRAS, MAPK1, PKM, RPL22L1, HLA-DRB4, NFKBIA, IFNA13, GNAS, RUNX1T1, DAG1, PNPLA3, PRKACG, ACSL4, ADCY4, UGT1A3, HLA-DRB1, CTSV, CSF3, CAMK2A, MYL5, TGFBR2, CKM, SMO, NFAT5, RDH11, VEGFB, EGFR, MYH11, FCGR2B, FOXO3, PLOD3, SSTR1, TAB2, HLA-DQA2, TGFB2, SOS1, CD4, MAP3K14, ITGAV, CD40, ARHGDIB, ABCB5, NFATC2, OPLAH, GPX1, CFL1, ADPRM, C4BPA, MYH10, PPP2CA, GANC, STS, DDB2, CPT1C, TGFB1, ATP6V1E2, CDC23, KRAS, LAMC2, PRKACB, ENO3, WNT5B, COX5A, CPT1A, BCAT2, PIK3R5, CSF2, CYP3A43, OR52R1, PRPF40B, PRKAA1, GNB1, IFNB1, HACL1, PSMA6, PLA2G2D, PHKB, PRKG2, AP2A1

Column: peerj-13-20467-s007.xlsx-c2_cp_kegg_v2023_1_Hs_symbols-Unnamed_44
Genes (109): PCK2, HLA-DRA, GRB2, PSMA7, NSD1, LSM2, CD55, PLD1, CES1, PDE3A, PDE4B, GUCA1A, ATP1A1, MAPK14, IL33, SYMPK, TGFBR1, SH3GLB1, ACTG1, AP3M1, UGT1A5, HLA-DQB1, PRKACA, TGFB1, BCKDHA, CIITA, CDS2, ABCG5, CCL21, IPPK, ECSIT, NFKBIE, SOS1, PHKA2, PCK1, MAPK3, ARHGEF4, HDAC2, NDUFA2, UBA7, RPL26L1, PRKACG, PRLR, CHEK1, ALG9, FZD5, TNNC1, PAK5, UGT2A1, PLD2, BCAR1, PIP5K1C, VEGFA, CYP4A22, IRF3, GCLM, STRADA, SOCS3, ENO2, APC, MYC, DYNC1LI1, PTPRZ1, NFATC1, UGT1A8, HSD17B10, APAF1, CBL, CAMK2B, CALM3, HLA-DRB5, GNAI1, CAMK2A, SOCS1, GNAI3, TAS2R20, CTNNA2, TP53, HCLS1, GSTM5, PIK3CG, PIAS1, MAPKAPK3, CSF1R, MAPK1, HLA-DPB1, BCL2, NRAS, ITGB1, CDIPT, TCIRG1, DIS3, ACY1, GPI, HRAS, GTSE1, PLPP1, GTF2H4, ITGAV, GSTK1, CHUK, PPP2R1A, RELA, G6PC1, PDGFC, GNAS, C4B, CMPK2, IL4

Column: peerj-13-20467-s007.xlsx-c2_cp_kegg_v2023_1_Hs_symbols-Unnamed_45
Genes (111): APH1A, DGKQ, TP53, FBXO5, MAPK12, TNFRSF13C, IKBKG, PRKX, TGFBR2, SHC3, RAB5C, CNTN1, GMPPB, SRSF8, MCCC1, IFNA14, CD3D, C4A, GTF2H3, PEX1, IRS4, ENO3, PSMB1, EZR, GGT6, UGT1A9, STAT5A, SOCS3, PYCARD, ITGB5, PRL, NCSTN, FABP4, LAMA2, HLA-DRB3, BCL2L1, PLCB2, PIPOX, UGT1A7, ID3, WNT16, SOX17, PRKACB, UQCRHL, MOGS, MET, LAMB2, NDUFA3, UGT1A10, LCK, TAS2R50, PDE4C, CTNNB1, CCND1, CTSC, MAPK3, ITGB1, PGAM4, CDKN2A, HLA-DQA1, CACNA2D2, KRAS, ATP6V1D, TGFB3, E2F3, PDGFB, VPS4A, UNC5A, MAPK1, OR51F2, PIK3R5, INPP4B, PLPP2, RELA, CYP2A6, UBA1, IFIH1, POLR1E, PLA2G12A, CAMK2D, GLI1, PIK3CA, UGP2, H4C14, IL5, HLA-DRB5, GNAI3, SAT2, FH, TPM4, TNF, PRKG2, CDC42, FGF9, TCF7L2, ITPR1, ABCG8, GPX2, CACNA2D4, MYL10, CCL23, SRD5A2, UBE2H, PHKA1, ATP6V0D2, WEE2, PLA2G1B, ARAF, SIAH1, PIK3R3, RPS6

Column: peerj-13-20467-s007.xlsx-c2_cp_kegg_v2023_1_Hs_symbols-Unnamed_46
Genes (102): MAP3K14, PDE3B, FGF8, NAT2, MAPK14, C5AR1, ITGB6, GSTA1, NUDT12, LAMB2, VEGFD, RPLP2, ADH7, GNAO1, IFNA5, IKBKG, ACTC1, IL18, CYP2A7, SMAD5, PKP2, VEGFC, CSF1, RAC1, ENO2, ARNT, PIK3R1, SRD5A1, SLC25A6, POLR3GL, CACNA1S, GNAI2, FOXO1, BDKRB2, PLD2, KRAS, CDS2, GPX3, IL10, SF3A2, STK11, ARFGAP3, KCNMB2, LAMB4, E2F2, IFNA16, DGKB, ATP4B, CLDN16, PAK6, SOS2, GBA1, CSF2RB, IGSF5, MCM2, CCND1, PRPH2, DTX4, SGO1, GNA15, FUT8, UQCRQ, ACTB, HRAS, SUFU, CTNND1, H2BC3, PIK3R5, ALDH9A1, FOXO3, TIAM1, ANPEP, PSMA8, EP300, NDUFA1, PIK3CB, IL22RA2, SEC61A2, CAMK2B, CD3E, ARHGEF2, UGT1A8, NLGN2, TAS2R45, MAPK1, CDKN1B, PIK3CA, TCF7L1, NT5C1A, MYL10, CSNK2A1, UBE2J2, IL13RA1, AGPAT1, HLA-DQA2, VEGFA, PRKCB, CCNA1, OR13H1, CPT1C, PGM1, DUSP7

Column: peerj-13-20467-s007.xlsx-c2_cp_kegg_v2023_1_Hs_symbols-Unnamed_47
Genes (97): BMP4, GGT7, HBEGF, NFATC4, IL6, ARAF, RND1, CLDN23, DGKB, PTPN11, SOS1, PPARA, PIK3R3, TGFBR1, ASH1L, BIRC2, IFNA4, ACTG1, CSF1, PAK1, ITGB7, CAMK2G, SPP1, UGT1A6, SMNDC1, MAPK12, PIK3CD, HLA-DRB3, DDIT4, HLA-DQB1, ABCD4, ITPR1, PTTG1, UGT1A7, UTS2R, CNOT6, MGAT1, UQCRHL, CALML3, PIK3R2, CYP4A22, ITPR2, CCL22, VEGFB, AP3D1, CSH1, RPL22, MFNG, CFH, RAF1, IKBKG, ADCY8, PIK3CA, RBX1, TNFRSF10A, ARPC1A, PDE4A, GNA11, ALDH3A2, DNM2, RELA, KIR2DL5A, ATP5F1D, CTNNA1, FARP2, CD82, PIK3CB, GPX4, ATP6V0E1, COX7B2, DGKG, CSNK2A2, TAS2R8, SKP1, PRKACA, PIK3R5, UGT2B10, H2AX, ADH6, CDKN1A, POLR3A, ATP6V1D, PRKX, DNAI1, TUBA3D, PDGFRA, CYP3A43, AGPAT2, MAPK8, TPR, OR9K2, ATP6V1A, FABP2, PPP3CB, FGF7, HLA-F, IL1B

Column: peerj-13-20467-s007.xlsx-c2_cp_kegg_v2023_1_Hs_symbols-Unnamed_48
Genes (96): CACNA2D4, HSPA8, NFATC4, PRKACG, DGKA, VEGFC, PRKACB, CYP4F3, CDH2, SUFU, GNG13, PTEN, CALM3, CEL, TLR4, HRAS, GSTO2, TRAF2, YES1, CAMK2A, SLC25A5, PIK3CB, PYDC1, GNAI1, LAMB3, RELA, DGKG, CYP7B1, RBPJL, APAF1, CFB, BCL2L1, CDC27, CSNK2B, IFNA2, BCL2, DCT, NRXN3, DHRS4, ATP1A3, BDKRB1, MAPK14, PLCB1, KRAS, UGT2B7, NUDT2, EGF, RPL23A, H2AZ1, TGFB2, DCTD, GSTA2, IL3RA, IRS2, ADAR, TGFBR2, PLA2G1B, PIK3CD, CD164, HSPA6, NCK2, LDHB, ITGAV, PIK3CA, BCAS2, ATP6V1C2, FAS, HLA-E, CKMT1B, TRAF6, KLRC3, CCND1, CD3G, CALML5, ABCD3, CALML3, DUSP5, VDAC1, MYC, GSTA1, FST, EZR, CAMK2D, PRKCA, IKBKG, MAPK1, FGF6, ITPR2, TP53, PRLR, ATP4A, PCK1, PLCG1, HLA-DRB1, COL11A1, TAS2R46

Column: peerj-13-20467-s007.xlsx-c2_cp_kegg_v2023_1_Hs_symbols-Unnamed_49
Genes (96): ITGB1, ADAM10, FGF23, CD40LG, CCNA1, ATP5F1A, UGT1A9, SCP2, CSNK1A1, CALM3, PIK3R3, PRL, GMPR2, UGT1A6, AXIN1, TCF7L2, VDAC2, TCF7L1, ALDH1A3, PPP3CA, SORT1, IL3, PRKAB2, FGF5, PLPP3, CDKN1B, ARF6, G6PC2, TGFBR1, PLA2G4E, GGT5, CTNNA3, CYP1A1, IFNGR2, CAMK2B, LAMC3, RPL18, RAF1, PYCR3, PITX2, HRAS, ATP6V1H, PLCG2, PIK3CB, CSF3R, PTK2B, RIGI, DGKI, VPS36, TNNC1, HLA-DRB4, BDKRB2, TGFBR2, ALDH3A1, CAMK2G, GNA12, MET, LSM2, PRKX, CDK2, MAPK12, VEGFB, MYBPC3, CDC25B, TUBB6, MAGI3, UGT2B4, BMP2, CDK6, CXCL12, HLA-DRA, ALCAM, NCBP2, STAT5B, LAMC1, GAPDH, CDC27, GJD2, TAS2R7, POLR2B, FASLG, CPB2, FBXW11, GPAT2, FADD, H2BC5, CBLC, IFITM1, DUSP6, TGFB1, MAPK1, ADCY9, TRAF6, APC, TNFRSF10D, PEX11B

Column: peerj-13-20467-s007.xlsx-c2_cp_kegg_v2023_1_Hs_symbols-Unnamed_50
Genes (96): EP300, PARD6B, TJP1, LCP2, TGFB3, BMP2, HGSNAT, PLCE1, CDC25C, CAMK2D, TPM4, PRPH, SELE, FGF18, UCK1, GNA13, MAP3K2, CD46, G6PD, RELA, NFATC3, GNAI2, PLCB2, LIPF, GAA, ATF6, NFATC4, PIAS4, ATP5PF, CD59, GLI2, CHRM1, TCF7L1, UBE2L3, CHEK1, GAMT, CDK4, NFKB1, MAOB, AKR1D1, SLIT1, ALDH3B1, PPP1R12B, MSH2, CSF2, ATP6V1E1, DCP2, CALML3, WAS, PTPRM, LAMA3, TPM3, PDE6C, COL11A2, MAVS, NPBWR2, CCND1, PIK3CD, PPARA, CD4, UGT1A5, GNAI3, ITGA10, PRKCB, C2, ARPC5L, PRKAB1, HSP90AA1, IFNA1, PLCZ1, PLCG1, VDAC1, NGF, PRKACG, POLR2A, RPL18A, PRPF8, CSNK1D, IL4, ARAF, TNFRSF14, LTC4S, PPP2R1B, CYP1A2, DUSP3, RBX1, COL1A1, LAMC1, SLC25A4, PIK3CG, DGKA, ATP1A2, TRAF6, TAS2R13, PEX19, NCK1

Column: peerj-13-20467-s007.xlsx-c2_cp_kegg_v2023_1_Hs_symbols-Unnamed_51
Genes (93): CALML5, MET, ADH7, HSPD1, IL5, DGKI, PDGFD, COX7A2L, IFNE, ATP6V1B2, GPI, NECTIN4, SGCD, ECH1, PRODH, ODC1, GSTK1, AQP7, TNFRSF10B, KLRD1, CDC42, ABCA2, PDE6D, ARAF, PIK3R1, BMP7, TP53, H3-3B, NPBWR1, ATP5PF, PI4KB, TGFB3, UGT2B17, LAMA4, GSTA2, DDX3Y, FZR1, CCND1, PYCARD, PLCG1, ALDH3B2, APC, PROS1, PRKAA2, CBLC, CD9, SLIT3, PPARD, NHLRC1, CDC25A, ADCY6, IRS2, EGFR, DERL1, SESN1, TUBB, ITGA10, PIK3CG, GLI2, RAB31, VDAC2, TGFBR2, CSNK1E, PLCG2, RELA, CLDN16, RPL19, TAS2R19, CAMK2G, PIK3R5, UQCRB, MAPKAPK2, AXIN2, HSD17B12, HLA-DPA1, FCGR2C, THBS3, TGFB2, CD8A, KIR2DL1, VDAC3, DCK, IRAK4, GRK1, LAMA2, PLCZ1, GGT6, CRK, CCL4L2, ACTC1, GNA11, ATP5ME, ADCY8

Column: peerj-13-20467-s007.xlsx-c2_cp_kegg_v2023_1_Hs_symbols-Unnamed_52
Genes (96): ACTG1, ADCY9, RALGDS, CLDN23, FGF3, CD40, SHC1, CSK, RAB11A, RELA, ADCY1, KRAS, TRAF6, PIK3CG, ALYREF, UBE2N, SERPINF2, PDE4D, TBK1, BTRC, TAB2, DNASE2B, CCL24, HLA-DRB1, IDE, SDHA, NFKBIB, HLA-DRB5, VDAC3, UGT2B15, TNFRSF10C, PAK5, HRAS, YWHAZ, CD8B, PRLHR, PLIN1, PRKAA1, RPL21, THBS2, LAMA5, GLI3, NFATC2, IFNE, PRKCG, UGT2B10, TGFB3, ADCY3, ALDH4A1, CXCL8, PIP5K1C, CDC6, MET, PIK3R2, PLCB2, SGCG, C1S, CDK4, COX6A2, SGCD, EXOSC9, SH2B2, MAOA, E2F3, UGT2B17, CD8A, IDH2, GGT7, PHOSPHO1, PIK3R1, PTK2B, PTCH1, CYCS, TGFB1, ALDH9A1, TGFBR1, PLA2G4E, STAT5B, ATP6V1B1, CHRM2, ADCY7, CBLC, AMHR2, OR51B5, TUBB2B, CLCF1, AKR1C2, PIK3R3, ADH6, PIK3CA, NRG4, POLR2D, CDC20, NFATC3, PLCG2, TAS2R10

Column: peerj-13-20467-s007.xlsx-c2_cp_kegg_v2023_1_Hs_symbols-Unnamed_53
Genes (95): SRC, IFNG, FGF4, UQCRQ, ADCY8, PIK3R2, TRAF5, RAP1A, HRAS, FYN, ITPR1, MAPK9, SPHK2, UGT2B15, PRKCD, OR10J5, IDH1, GSK3B, YWHAZ, STAT5A, NFATC1, CRKL, PDGFC, TP53, CSF2RB, RHOH, C3, RALB, LTBP1, SGCA, PIK3CB, NFKBIA, HSP90AA1, LCLAT1, PDE6A, STING1, SLC9A6, GGT5, PLCB1, HLA-DPB1, SGCG, PRKX, MAPK8, LAMB1, UBE4B, CALML3, GLI3, SEC61A1, PROC, CDC20, AOX1, HLA-DRA, PAK5, CKMT2, SERPINE1, SOCS3, TOMM40, AKR1C1, CACNA2D4, THBS1, NTN1, UGT2A1, TAS2R31, EXOSC10, SDHA, PTCH1, RPS3A, GNAI1, KLRC1, TRAF6, AGA, UGT2B7, POLR2C, DUSP4, ATP6V1A, CYP4A22, NLRC4, LTA, CD8B, CCND1, MYH3, ATP5MC3, ALDH3A2, OSMR, ACTB, TGFB3, CDH1, INPP5E, PRKCB, MAP3K14, PIK3C3, CSH1, CD6, DDX39B, PIK3CG

Column: peerj-13-20467-s007.xlsx-c2_cp_kegg_v2023_1_Hs_symbols-Unnamed_54
Genes (91): RAF1, MYBPC3, ATP5MC2, PTEN, BCL2L1, ITGA8, ALDH3A1, PRIM1, IFNGR1, MSH3, HSPB1, CCND1, TPM4, CWC15, GSK3B, C1QB, SGCA, IL20, MYH2, TJP1, KIR3DL3, ARAF, PAK1, INPP5D, EDC3, TAFAZZIN, PRKCA, GNAI2, IL1B, LAMA4, BUB3, ALDH1A2, RAP1A, IL1RAP, NPFFR2, SKP1, PLCG1, GALM, OCLN, TRAF3, FGF1, HPGDS, E2F2, IL12B, CALML3, ATP6V1C1, PYCR2, SLC18A1, MYH7B, KRAS, LEFTY1, CSF2RA, YWHAH, PIK3C2B, CD44, CHMP4A, POLR3A, CCL16, PIK3R1, ADCY6, TCIRG1, TRADD, OCRL, MGRN1, UCK1, IL3, AP3M2, PLN, MAPK8, PIM1, SOS2, CLDN17, ATP6V1E1, WNT16, FGA, FABP3, CHP1, CACNG5, UGT2B4, LCK, ITPR2, CYP1A1, FLOT1, ATP5F1D, TP53, BMP8B, COL1A2, RPL10A, RAPGEF3, VWF, DHRS4

Column: peerj-13-20467-s007.xlsx-c2_cp_kegg_v2023_1_Hs_symbols-Unnamed_55
Genes (87): GPAT3, TRAF2, SYK, FABP5, HLA-DRB3, L1CAM, ODC1, OR2H1, EGFR, CCND2, DDX23, ITGA10, PI4KA, VEGFA, SERPINE1, CCNE2, UPB1, UGT2B17, CAMK4, TAB2, CDKN2B, ACTC1, LAMA5, HCK, H2AC12, PLCB3, CALM3, GUCY1A2, MYH4, SGCB, PIK3C2G, ALDOA, HSP90B1, TAAR6, PLCG2, WNT16, CACNG4, BDKRB1, CD7, AMH, KRAS, PIK3R3, PRIM2, FBXW11, LRRC4C, MAPK10, FGF2, ADCY9, PIK3CA, CRK, ATP6V0C, PDCD6IP, YWHAZ, HLA-DQA1, MET, ZYX, UGT1A5, COXFA4L2, RPS27L, KLRC2, ADCY7, TGFB2, ADH7, DNAH1, RBX1, ATP6V0D2, SLC18A2, CDC42, IL1B, DCPS, PIK3R5, MAPK14, ADAM10, GNPAT, ITGA8, PLA2G2C, ADCY2, IGSF5, PDGFC, CYP3A43, PIK3CD, IL6, TP53, RALA, TPM3, ACSL5, PIK3R2

Column: peerj-13-20467-s007.xlsx-c2_cp_kegg_v2023_1_Hs_symbols-Unnamed_56
Genes (87): DHRS4L2, AK5, CALM3, CDH1, RBX1, TGFB1, CYP1A2, C1QA, MYH7, ITGB8, ATP5MC1, PTGDS, PIK3CG, PLCB1, GP6, IL1B, TGFBR1, PXN, UGT2B15, SEMA3C, RELA, GSTK1, GNPAT, ACTN2, YWHAZ, CAMK2A, BMP5, CCNB1, PIP4K2A, PIK3CB, IFNB1, CDKN1B, CCND3, PLG, LDLR, HLA-DQA2, DDB2, PLK1, ADIPOQ, PDGFA, CACNG2, PRKCE, BTK, PRPF18, FAS, GSK3B, NTSR2, TNF, BCL2L1, PEX2, NLRP3, PAK1, TUBAL3, NF1, ATP6V1B2, COXFA4L2, FGD1, CDK4, TRAF2, CD5, ITGA10, FABP6, COX6A1, BBC3, PRKCA, MAPK12, PRKCB, SH2B2, NFKB2, TAP2, MAPK11, MYLK, IBSP, RAP1B, TXNRD2, SSX2IP, DLD, FZD2, ARSA, RPS3, CCND2, IRF7, PAPOLB, SGCB, PPP2CB, IRAK2, RASGRP1

Column: peerj-13-20467-s007.xlsx-c2_cp_kegg_v2023_1_Hs_symbols-Unnamed_57
Genes (83): PIP5K1C, YWHAH, CMPK1, CTSD, DLAT, DCP1B, SGCD, PLA2G12A, TANK, LPCAT4, PXMP2, CACNA2D4, FHIT, IRAK1, RAF1, TH, TUBA3E, MAP2K2, CYCS, CRKL, FGF22, YWHAG, PIK3C2A, IL1R1, KIR2DS4, ADCY5, CX3CL1, PIK3R3, CTNNA2, VEGFD, ARHGDIA, ADCY6, ATP6V1B1, PLA2G4E, CSF2RA, GIT1, SRC, PDGFB, VTN, APLNR, GNA11, EGF, CDK6, BMP6, OR7G2, ITGA8, GNAI3, FABP7, H3-3A, CDC5L, RAC2, RDH16, NEDD4L, CDK4, MYH6, G6PC2, MAG, ACTN3, GAB2, CYP2A6, GMPR, ATP5PB, SOS2, PIK3R1, SMAD9, NLRP1, C2, ARAF, LAMB1, CYP1B1, CSNK2B, PLA2G2D, BDNF, ICAM2, PLCE1, PPP1R12A, ADCY1, CACNG2, RAP1B, CBLB, HLA-DQB1, GNG7, RPS2

Column: peerj-13-20467-s007.xlsx-c2_cp_kegg_v2023_1_Hs_symbols-Unnamed_58
Genes (79): PEX26, MRPL13, SERPINC1, KRAS, LEFTY2, ALDOB, PTPN11, MYH9, SRC, CYCS, ADH6, PLCB4, CTSB, MYO10, ATP6V1D, ADCY7, CCNB1, PIK3CD, GNG5, CALM3, NEDD4L, SIAH1, PAK3, VCAN, CBLC, FGF21, SF3B5, CYLD, PLA2G4E, BLNK, NFATC2, COX7A2L, CDKN1A, PPP2CA, IRS2, PLCB3, PDE3A, IRAK1, PLA2G12A, CD55, SLC25A31, YWHAE, CXCL12, UGT1A9, MAP2K3, ATP5F1E, EPO, SGCG, ACSL5, C1R, SKIC8, TRAF1, CYP2A7, CAMK2B, NMUR1, PTEN, NLK, NAIP, CAV1, CHRM3, RHOQ, PIK3R2, EGLN1, POLR3K, NME5, NFKB1, DAG1, UQCRH, IFNA5, SOCS3, PDGFD, RALBP1, OR7G3, TAPBP, IL23R, PDGFB, TGFB3, LAMB4, ATP6V1C1

Column: peerj-13-20467-s007.xlsx-c2_cp_kegg_v2023_1_Hs_symbols-Unnamed_59
Genes (78): PEX3, CTNNB1, CBL, ADIPOQ, SNRNP40, ACAP3, ATP6V0C, MYL9, RRM2B, VHL, CAMK2D, CHUK, ADH7, RALGDS, TBL1Y, UQCRFS1, SEMA5A, MYH8, TP53, ATP6V1A, ANAPC13, RASGRP4, TCF7L1, CTNNA1, COX5A, UGT2A1, PPP2R1A, PDGFRA, WASL, MYH3, HLA-DPA1, SGCA, C1QC, SMAD7, STEAP3, PLCG1, ATP5MC3, TBXAS1, XCL1, PIK3AP1, RPL17, C1S, GPAT4, ADCY3, GPR83, CCNE1, PTPN11, RDH5, TRADD, LAT, CNOT8, CD8A, IFNA4, OR10A2, TNR, BIRC2, ARSB, YWHAH, ACSL1, G6PC2, HLA-F, PIK3R3, YWHAG, SIAH1, CASP9, ACTN4, PDE7B, PRKCA, FOS, PRKCB, PRKAG1, CACNG3, ITGA6, DNTT, KRAS, PPP1R12A, IL12A, EGF

Column: peerj-13-20467-s007.xlsx-c2_cp_kegg_v2023_1_Hs_symbols-Unnamed_60
Genes (78): CDK4, PLCG1, CHMP5, LAMA2, CXCL5, UQCRC2, CALML5, PLA2G4A, PRKCA, PRKX, WNT5B, CDK5R1, CHKA, ACTN1, LDHA, CCND1, ROCK2, ITGA8, PLCB4, ATP5MC2, OR10V1, MAP3K2, PAK1, TCIRG1, SHC2, HLA-DPB1, PIK3CG, HSP90AA1, RAF1, MYH11, IFNA2, MYH2, COX8A, ALDH1A3, PRPF31, CCNB2, SHC3, NFKBIA, SYK, PTTG2, NFATC2, CYP1A2, PPP3CB, UGT2B10, DDB1, PNP, CD47, PDE5A, PAPOLG, NFASC, BAD, ARHGDIB, CTNNB1, YWHAE, RPL15, H2BC12, AGRP, ARHGEF11, TP53, CSF3, E2F3, PRKAR1A, PEX6, YES1, MOS, ATG5, PIP4K2C, PPP2R1B, GABRQ, CXCL2, CD8B, IL9R, CAMK2G, PIK3R3, SLC27A6, MAPK13, C3AR1, COX10

Column: peerj-13-20467-s007.xlsx-c2_cp_kegg_v2023_1_Hs_symbols-Unnamed_61
Genes (76): TAP1, CYCS, LAMA2, TGFB2, CDKN1B, PRKACA, YWHAG, COX8A, POLR1B, HMGCS2, VEGFD, ADH6, PLCG2, FER, G6PC1, CCNE1, ARAF, PTEN, PXMP4, ADCY5, PIK3R3, LTB4R2, IL1B, PLG, COX7C, PLPP1, DET1, E2F3, UGT2B7, CREB3L3, ERN1, FGR, ADCY8, NFATC1, C3, PRKAR2A, SV2A, PLCB3, ACTN2, SGCB, SNW1, HSP90AB1, TGFB3, RPL36A, PPP3CA, ALDH3B1, KCNMB1, PLA2G4E, GNS, CCND1, MAP2K2, RIGI, CXCL11, BCL2, HLA-DQA1, MYH10, ARAP2, DCC, TPM3, MPL, CLDN10, TNF, ACTN4, HLA-E, DNM1L, PRKAG1, PDC, IPPK, MAP2K1, TP53, POLD4, ICAM1, E2F2, GJA1, MAX, CCND2

Column: peerj-13-20467-s007.xlsx-c2_cp_kegg_v2023_1_Hs_symbols-Unnamed_62
Genes (76): C1QB, UQCRC1, MAP2K1, PIK3CA, PIN1, OCLN, ADCY2, CALM3, IQSEC2, CALML3, GUCY1A2, MYL3, ITGA2, GNAQ, PPID, CARD11, EHHADH, CDKN1A, PPT2, IL1R1, NRXN1, GNB3, CLDN8, PIK3R1, BCL2L1, SPRED2, HLA-DQA2, GJA1, CREB3L4, CD44, PEX10, MAP2K7, OR7A10, PNPLA4, G6PC1, CRK, LILRB3, UPP2, PGM1, MYH4, RPL12, CXCL6, KIR2DS3, DUSP10, DCC, CAMK2A, SHISA5, PLPP2, SMAD6, ATP5MC1, TAB1, PGR, E2F3, ORC3, HLA-DRB1, YWHAE, PRKAR1B, PRKCA, C3AR1, MYC, HBEGF, KCNMA1, ADCY9, AR, RNF7, DHX15, UGT2A1, IFNA1, BTK, ALDH3B2, GNAI1, ACTN1, E2F2, BAIAP2, COX7C, CACNG2

Column: peerj-13-20467-s007.xlsx-c2_cp_kegg_v2023_1_Hs_symbols-Unnamed_63
Genes (71): DAG1, HTR2A, CDC42, LYPLA2, CCNA2, EGF, AGTR1, GNAS, ATP5PB, ABCD2, IFNA5, CYP3A43, OR13C5, RHOA, IRS1, CTPS2, IL2RA, TRAF4, GNB2, ALDH1A3, MAP2K6, CALM3, UBC, DNM1, CACNG2, NLK, ADCY5, PRKACB, CREB3L3, DNASE2, WBP11, MYH7, IL6, RPL13, PIK3CG, RAET1G, HLA-F, MAVS, FHIT, CLDN2, CTNNA3, PIK3CA, TNNT2, ADCY6, MAPK9, ARHGEF12, UQCRHL, ASIP, SDHD, BIRC2, CCR2, ACTN3, PIK3R5, PIK3R2, BMPR2, E2F2, PIK3CB, FGF9, PAK2, HSPA8, UGT2B4, HLA-DPA1, HLA-DQB1, GPI, PIK3R3, ADCY1, CCNB1, CCND3, ATP6V1E1, ITGB8, CFD

Column: peerj-13-20467-s007.xlsx-c2_cp_kegg_v2023_1_Hs_symbols-Unnamed_64
Genes (70): PTPN1, PIK3R3, ACTB, PLCB4, ATP5F1A, GDF6, RPL41, CAMK2B, ITGA6, HLA-DPB1, ADCY7, CACNG3, ACTN2, PPARG, IFNK, HLA-C, CCL24, ALDH3B1, PIK3CB, CCNG1, POLR2J2, PLA2G3, MYL2, BDKRB2, IFNA17, CLDN6, UGT1A9, RHOA, HSP90B1, C1QA, CCL25, LMO7, PIK3CD, FGFR2, UGT2B17, HLA-DRA, PLA2G2C, SOS2, UNC5D, FGF8, PRKACG, PPP1R17, KITLG, TNXB, ATP6V1B2, IRAK3, PIK3R1, UBE2U, IFNA4, BUB1, MAPK10, MARCKS, CAMKK1, SORT1, CSF1R, SDHB, PIK3CA, KIR2DL4, MET, GALR1, MYH6, EREG, ADCY3, PEX7, C3, HNRNPU, OR9G4, PTTG2, ATP5F1E, TUBA3C

Column: peerj-13-20467-s007.xlsx-c2_cp_kegg_v2023_1_Hs_symbols-Unnamed_65
Genes (72): IL6R, RPL10, UBE2Z, BACE1, BCL2, ARAF, PTPN6, PTPN11, RPS6KB1, BMPR1A, MYL9, FGF7, SOS2, PPP1R12A, CCNE1, PIK3CD, C1R, CTNNBL1, PPARD, PDE1C, FYN, SFN, ITGA6, CDA, ASAH1, LAMA3, SRD5A2, SDHC, H2AC11, ACSL5, GNAI3, PIK3R2, MAP2K1, PLA2G2C, NCF1, UQCR11, DHX58, IFNA2, HLA-B, PRKACA, GNAI2, DHDH, CANX, PPP3CB, CAMKK2, TGFB1, PLA2G3, ADCY5, PIK3CB, SHH, MYH9, PKMYT1, HLA-DQA1, COX5A, ACTN3, HLA-E, CDK6, AGPAT1, PRKCG, FGFR4, CSF3, LYN, SRGAP2, AGTR2, CAMK2D, CRKL, UGT2B15, IFNA21, PRKX, OR10H5, ALDH3B2, ADCY2

Column: peerj-13-20467-s007.xlsx-c2_cp_kegg_v2023_1_Hs_symbols-Unnamed_66
Genes (71): PLCG1, UBA7, PINK1, SEMA6C, BMPR1B, CLDN5, ACSL1, IFNA6, GNAO1, PRKCG, ITGA2, UQCRQ, PTPN6, NCK2, CCNB3, PIK3CD, PRKAB2, ADCY1, ATP6V1B1, MC1R, PLN, PRKACB, FGFR3, PRKACA, E2F1, HLA-DOA, CREB3L2, IFNLR1, SSTR5, BCL2L1, AP4E1, CALML6, GNAQ, PDCD1, PRKCD, NT5M, PEX13, HLA-DQA2, GUCY1A2, FGF6, RASGRF1, TLR4, CDK6, CYSLTR1, PLA2G2D, PLCG2, CALML3, SPDYA, PARD6A, KIR2DS1, HNRNPK, CAMK2G, IRS4, CYP3A43, ARAP3, TGFBR2, GSTO2, ACP1, CRKL, GNG4, OR4P4, RPS6KB2, RAF1, TBK1, C1QC, ATP6V1G3, LAMA2, LCP2, LAMB4, MYH8, RPL39

Column: peerj-13-20467-s007.xlsx-c2_cp_kegg_v2023_1_Hs_symbols-Unnamed_67
Genes (69): SHC1, CFI, SEMA6B, STING1, CDK1, UGT2B10, PAK5, MYH11, ACVRL1, COX7B, GNG3, SDC3, PRKACA, FGFR1, CCDC6, TFDP1, OR2C1, GAB1, CCND1, ILK, ACSL3, SHC2, LPCAT2, CLDN1, GNA14, UGT1A9, PLCG2, IFNA7, APBB1, CDC42, PRKCG, PLD1, THBS1, HLA-DQB1, LAMA2, ITGA1, SOCS2, GNAZ, BIRC2, SSTR4, TGFBR1, PTPN1, VHL, CDK2, WNT3A, KIR2DL2, SCD5, PRKCH, HLA-DOB, ASAP3, MYL3, BCL10, PRKCB, RPL11, TAB1, FGF5, PIK3CD, HTR2C, TRA2A, PEX12, MAPK9, GALNS, DUT, PRKACG, POLA1, DNAH2, ASAP2, PPP3CA, PRKAB1

Column: peerj-13-20467-s007.xlsx-c2_cp_kegg_v2023_1_Hs_symbols-Unnamed_68
Genes (72): POLR3H, CDK2, SLC25A6, PLA2G2D, ITGB8, GSTO2, KIR2DL3, FYN, APC, CCNG2, ACVR2B, ADCYAP1R1, RAB11B, RPL8, PPP3CB, HLA-A, COX7A1, AP4M1, NCOA4, PLA2G2C, UGT2B7, IFNA8, ACSL4, NFATC2, ATP5PF, TNNT2, FGF3, CSF3R, IFNA1, ATP6V1C1, ESPL1, SRC, DVL3, MET, NRXN2, ACOX1, PRKACB, PTEN, MITF, PARD3, MAPK10, PRKCA, SNRNP200, PAK3, PDE3A, PRKAA2, SERPING1, IFNW1, H3C7, GNAI1, SHC2, PLA2G12A, ICAM1, ATF4, EHHADH, UBA1, FGF14, OR1F1, PIK3CG, PRKCD, CACNG5, HTR2B, TGFB2, IL4, ZBTB17, PLCZ1, RAPGEF1, PDE1B, PRKAR2B, MAPK3, RIPK2, MAPK11

Column: peerj-13-20467-s007.xlsx-c2_cp_kegg_v2023_1_Hs_symbols-Unnamed_69
Genes (70): UGT2B4, CD2, UGT2B10, PLA2G2D, TGFB3, RAC2, TSHR, FGF17, SEMA3D, HDAC1, KLRC4, RAB11FIP5, ACSL3, CALM3, TNF, MYH10, MAPK11, RHOA, ANAPC10, CCND3, TUBB8, TSC2, MYL3, PDE2A, CDC42, GNG10, PIK3R1, PLA2G4F, ATP6V0C, CDK1, TP53, ITGB8, COX7A2, GRB2, CISH, PIK3R3, RPL9, SP1, IL7, CACNG4, CLDN10, CAMK4, MYL2, MASP2, IFNA10, PRKCE, PI4KB, FOS, PRKACB, HSPA1L, KRAS, FGF4, AGPAT2, PRKACG, ACVR2A, TLR2, ITGA6, OR1D2, CYCS, UBE2NL, DVL2, PLCG1, PLCG2, PSAPL1, PIK3CG, AZI2, PIAS4, PEX14, UCKL1, MAP2K2

Column: peerj-13-20467-s007.xlsx-c2_cp_kegg_v2023_1_Hs_symbols-Unnamed_70
Genes (67): UGT2B7, THBD, RPL13A, PDE1C, HLA-DRB1, PLA2G2A, PIK3R1, GRIK1, PLD1, ACSL4, SH3BP2, BCR, SDHA, ESPL1, IDUA, NLRX1, CDC26, PTPN6, CXCR3, CAMK2A, PPP1CC, UQCRHL, UGT2B17, MAP2K2, NFYC, CXCR4, COX6B2, PRKACG, PLA2G12A, NFATC1, EPHB4, TUBA8, INS, PIAS4, CHP1, CLDN16, CD37, FGF1, ACVR1, OR10A4, GNAI2, ARPC2, PPP3CA, SORBS1, PLA2G2D, CSF2RA, COX6C, H4C4, CDC42, CASK, TNNT2, TCF7L1, ACTN2, CDK4, PRKCQ, POLR2J3, BAD, IFNA13, FOS, FGF16, RBSN, HSPA1B, PRKAA1, BCL2, AGXT, CALM3, ITGA2

Column: peerj-13-20467-s007.xlsx-c2_cp_kegg_v2023_1_Hs_symbols-Unnamed_71
Genes (66): INPP5E, PRDX1, POLR1A, LAMC3, AIRE, FCGR2C, RBM22, ESAM, PLCG2, UGT2B4, FGF10, PIK3R2, PDGFA, HSP90AA1, UBE2J1, PIK3CA, LYN, IRAK4, IL9, ANAPC11, CYBA, IFNA14, RAC1, PDGFRA, IDS, CAMK2B, MYL2, SLC2A4, HLA-DRA, COX17, ANAPC10, CALML6, NECTIN2, HDAC2, ATP5F1A, UGT2B15, EPHB6, TTN, GNAI3, PIK3CG, BMP4, MAP2K1, MAPK13, COX4I2, BID, PPP1CB, DSP, CLDN8, ITGA1, CSF3R, CLDN23, CALM3, TRAF6, FGF2, CD2, ADCY3, WNT16, ADSS1, MAP2K2, CHKB, IRF7, NFATC2, TSHB, GNG11, OR5B3, RPL7A

Column: peerj-13-20467-s007.xlsx-c2_cp_kegg_v2023_1_Hs_symbols-Unnamed_72
Genes (59): FBXO4, CAMK2D, HLA-DRB1, PDGFB, PTPRC, ADA, RPS26, TGFB1, KIT, TGFB2, DES, UGT2B17, E2F5, SV2B, CLCF1, COX7A2L, CD3D, OR7D2, PISD, PTPN5, SEMA4D, POLR3B, CDH1, CLDN2, CACNA1D, PDGFRA, H4C12, FGF11, HSPA2, SLC25A5, TUBA4A, PRKCD, GNGT1, MTOR, COXFA4L2, HSP90AB1, PIK3CB, NFATC1, GRIK2, RAD21, PIK3CG, IL7R, ATP5F1B, PECR, ACTB, ACTN4, ACTG1, NFYA, PLA2G12A, LYN, MAP2K1, DAAM1, MADCAM1, TP53, ATP6V0C, AGAP1, MAP2K2, IFNA16, RNF125

Column: peerj-13-20467-s007.xlsx-c2_cp_kegg_v2023_1_Hs_symbols-Unnamed_73
Genes (59): SDC2, ADCY4, BMP2, ITGA6, IL4, MKNK1, SEMA4B, FZD3, ITGA10, MAPK3, MAPK1, FAS, HSPA1A, DNM3, CX3CL1, OR56B4, VAV3, MAPK9, GALC, KIR2DS5, COX6B1, IL12RB1, ENTPD4, TNC, HLA-DRA, COX5A, TRAF5, GRIK3, ACSL1, PLA2G4A, ADCY3, FGF21, RPS27, MACROH2A2, CBLC, NCSTN, CHD8, PLD2, ENTPD8, ACTN3, TCF7L1, SLC25A4, NFYB, CGN, MAP2K7, CDC27, CAMK2G, UGT2B15, BUB1B, CD3E, IL17B, ADCY2, PIK3CG, IQGAP1, PRKCG, E2F3, PIK3R1, CTNNA3, CAMK2D

Column: peerj-13-20467-s007.xlsx-c2_cp_kegg_v2023_1_Hs_symbols-Unnamed_74
Genes (58): RAC1, IL12B, ATP5PF, ITPA, PAK2, COL11A1, PCYT1B, ZMAT2, TRAF3, CLDN6, UBE2A, RPS25, ACTN1, NECTIN1, PIK3R1, RAC3, POLE2, RPS6KA2, PIK3R2, CASP9, MAPK10, ACVR1C, IL1R2, FRAT1, CAMK2G, H4C6, PIK3CA, SOCS2, HLA-F, GRIA4, DVL1, CACNG5, OCRL, PAK1, DFFA, FGF12, FOXO1, SDC4, PEX11A, FYN, OR13F1, AGAP2, ACTN2, CD38, GNPTG, CXCL12, GNGT2, ADCY2, TGFB3, ADCY1, PRKCQ, HRAS, ATP5F1C, GRAP2, MARCKSL1, MAP2K3, E2F2, ANAPC11

Column: peerj-13-20467-s007.xlsx-c2_cp_kegg_v2023_1_Hs_symbols-Unnamed_75
Genes (54): CACNG4, GSN, H2AZ2, POLR1C, MYL11, CBLC, CDC27, RCOR1, LAMC3, OR13C4, SEMA4F, FASN, CD3G, CDC42, PPP1CC, PIK3CB, RPS29, CYCS, PRPF6, MYL9, PDE8A, MAPK1, SDC1, IL13, ADCY4, ARFGAP1, GPAT2, MAPK9, IL5, GRID1, ACTN3, PRKACA, PIK3R2, MAGED1, NEU1, CTSB, ADCY1, ITGA2, GRB2, CACYBP, PLCB2, RB1, TGFB1, ACOX1, PDGFRA, ITGA8, PLA2G5, E2F4, TUBA1C, PIK3CA, RPS6KA3, KIR3DL1, CCR10, XCL1

Column: peerj-13-20467-s007.xlsx-c2_cp_kegg_v2023_1_Hs_symbols-Unnamed_76
Genes (57): TRAF2, SP1, OR13C3, GRID2, ARAP1, H4C3, PIK3CG, PIK3CB, PRKACB, TJP2, CRK, LCAT, DHX16, MAPK3, DFFB, ITGB8, CYCS, CUL1, RHOA, M6PR, CACNA2D3, PLA2G12B, TJP1, PDE9A, CALML6, CXCL5, IRF3, CCND2, FGF13, OSMR, COL11A2, F11R, CDC25B, TYRP1, HLA-E, IL12RB2, ATP6V1F, RPLP1, UBB, COX8A, SKP2, MAPK11, CDK2, HUWE1, CTNNB1, CD1B, CHP1, ECI2, GAB2, PHKG1, PIK3R2, MAPK13, UQCRHL, OCLN, KIR3DL2, ITGA1, POLE4

Column: peerj-13-20467-s007.xlsx-c2_cp_kegg_v2023_1_Hs_symbols-Unnamed_77
Genes (54): U2AF1, CUL1, ANPEP, RBX1, CRLS1, WNT4, MAP2K1, IKBKG, SPHK2, MAP2K2, TGM2, CXCR4, ADCY3, MAPK10, OR2T11, IL11RA, CYC1, TUBB1, CLDN5, UBE2B, MYL12B, HSP90AB1, GUSB, PPP1CB, BMP7, RPS27A, PDE1B, CHMP4B, PIK3CA, PPP1CC, COX7B2, VAV3, BAD, CROT, HMMR, CASP8, H4C11, PLA2G12B, IL10, CHP1, CACNG5, PVR, CDC25C, XCR1, NFATC2, CALR, TTN, GNAQ, RRM1, MC1R, PIK3CD, PI4KA, NOX1, CCNE2

Column: peerj-13-20467-s007.xlsx-c2_cp_kegg_v2023_1_Hs_symbols-Unnamed_78
Genes (53): EPHB1, MAP2K1, BMP8B, IL12A, CLDN19, H4C2, MAPK8, SMAD3, HLA-DPA1, RRM2, NUDT9, PIK3CB, NFATC1, IL20, SDC2, CYCS, ATP6V0A2, AP3S2, TP53, MAPK11, MYH7, SDHA, HLA-DRB1, PRPF38A, ACTB, CD1C, TGFBR2, PPP1CB, PRKN, CCNB2, ACTG1, SRC, INS, CLDN1, CBLC, RPLP0, LYN, ACSL3, PTPRC, CACNG4, CACNA1C, CDC34, WNT10A, SLC25A6, LAT, MAPK13, IFNA17, GPD2, CXCL11, PRKAR1A, COX7C, TSPO, OR13C8
